Paper: PMC10926087
Source: Rummagene, which extracts columns of genes from supplementary tables. Genes are given as human symbols even where the study used another organism, and not in the table's order.

Column: main.nxml-Table_1-Hedgehog_pathway_Gene
Genes (10): ADCY9, DERL2, GAS1, HHAT, PRKACA, PSMA4, PSMB4, PSMD4, PSMF1, SMO

Column: main.nxml-Table_1-Unnamed_1
Genes (8): ADCY1, ARRB1, DHH, DRC4, HHIP, ITCH, PTCH1, SMURF1

Column: main.nxml-Table_1-Unnamed_2
Genes (10): ADCY10, ARRB2, DISP2, GLI1, IFT122, PRKACG, PSMA6, PSMB6, TUBA3D, UBA52

Column: main.nxml-Table_1-Unnamed_4
Genes (11): ADCY3, BTRC, DZIP1, GLI3, PRKAR1B, PSMB8, PSMD8, RPS27A, SPOPL, TUBB1, UBC

Column: main.nxml-Table_1-Unnamed_5
Genes (8): ADCY4, NOTUM, PSMB1, PSMB9, SCUBE2, SUFU, TUBB2A, ULK3

Column: main.nxml-Table_1-Unnamed_6
Genes (11): ADCY5, ERLEC1, GPC5, IFT57, NUMB, PRKAR2B, PSMB10, PSME1, SEL1L, SYVN1, TUBB2B

Column: main.nxml-Table_1-Unnamed_7
Genes (12): ADCY6, EVC, GPR161, IFT88, OFD1, PSMB11, PSMC2, PSME2, SEM1, TTC21B, TUBB3, WDR19

Column: main.nxml-Table_1-Unnamed_8
Genes (10): ADCY7, EVC2, GRK2, IHH, OS9, PSMA2, PSMC3, SHH, TUBA1A, TUBB4A

Column: mmc2.xlsx-Sheet1-Supplementary_Table_1_149_Hedgehog_signaling_pathway-related_genes_obtained_from_the_Reactome_Pathway_Database
Genes (92): ADCY1, ADCY10, ADCY2, ADCY3, ADCY4, ADCY5, ADCY6, ADCY7, ADCY8, ADCY9, ARRB1, ARRB2, BOC, BTRC, DERL2, DHH, DISP2, DRC4, DZIP1, ERLEC1, EVC, EVC2, FUZ, GAS1, GLI1, GLI2, GLI3, GPC5, GPR161, GRK2, HHAT, HHIP, IFT122, IFT140, IFT57, IFT88, IHH, ITCH, KIF7, NOTUM, NUMB, OFD1, OS9, P4HB, PRKACA, PRKACG, PRKAR1A, PRKAR1B, PRKAR2B, PSMA2, PSMA4, PSMA6, PSMB1, PSMB10, PSMB11, PSMB3, PSMB4, PSMB6, PSMB7, PSMB8, PSMB9, PSMC2, PSMC3, PSMD3, PSMD4, PSMD8, PSME1, PSME2, PSMF1, PTCH1, RPS27A, SCUBE2, SEL1L, SEM1, SHH, SMO, SMURF1, SPOPL, SUFU, SYVN1, TTC21B, TUBA1A, TUBA3D, TUBB1, TUBB2A, TUBB2B, TUBB3, TUBB4A, UBA52, UBC, ULK3, WDR19
